Paper: PMC7378064
Gene lists read by software from the paper's tables and supplementary files (Rummagene). Names were converted to human gene symbols, whatever the organism studied; row order is not kept.

Column: 41598_2020_69227_MOESM3_ESM.xlsx-Whole_network-Gene_Name
Caption: Supplementary Table 2
Genes (349): ABCA2 ABHD3 ABR ACACA ACLY ACOT7 ACVR1 ADAM15 AGER AHCY AK1 AKT3 ALCAM ALDOC ALOX5AP ALPK1 APOBEC3G AQP3 ARHGAP24 ARHGDIB ARID5B ASB13 ASNS ATF3 ATM B4GALT3 BATF BCAR3 BCL2L11 BCL3 BCL6 BCS1L BIRC3 BLCAP BLK BLNK BMF BNIP3L BRCA1 BTG1 BTG2 BZW2 C1QBP CAMKK2 CARS1 CASZ1 CBLB CCL22 CCL3L1 CCND2 CCNE1 CD164 CD22 CD27 CD274 CD38 CD44 CD52 CD53 CD69 CD72 CD74 CD79A CD79B CD82 CD83 CD86 CD96 CD99 CDC14A CDC25A CDK4 CDKN1A CDKN2C CDR2 CEBPB CENPV CERS6 CIB1 CLEC2D CMIP CNR1 CRTAP CSF1R CSTB CTH CTNND1 CTRL CUX1 CXCL10 CXCL9 CXCR3 CYTH1 DCK DDB2 DDIT4 DNASE1 DPP4 DTX1 DTX3L DUSP22 DYRK3 EBI3 EGR1 ENO1 ENTREP3 EPC1 ERV3-1 ETV6 ETV7 EXT1 FAS FBL FCER2 FGR FKBP11 FKBP4 FLOT1 FOS FOSL2 FOXC1 FSCN1 GALK1 GLA GPI GPR15 GYPC H1-2 HDAC1 HILPDA HK1 HK2 HLA-A HLA-DMA HLA-DMB HLA-DPB1 HLA-DQB1 HLA-DRA HLA-E HMMR HRK HSP90B1 HSPA1B HTR3A HTRA2 HUWE1 ICOSLG ID2 ID3 IFI16 IFRD2 IKBKE IKZF2 IL10 IL10RB IL15RA IL16 IL17RA IL18RAP IL2RA IL2RB IL7 IRAG2 IRF1 IRF4 ISYNA1 ITGB1 ITK ITPR1 JUN JUNB KDSR KLRK1 KRT15 LAMB3 LAT LBH LCK LCP2 LDHA LDHC LGALS9 LILRB1 LIME1 LIN9 LLGL2 LMO2 LONP1 LTB LY75 LY9 LY96 LYL1 LYST MAFK MAP3K7 MAPK11 MC1R MDFIC MDK MGAT5 MIF MLLT11 MOB3A MPI MSC MTHFD1 MUC1 MVP MXI1 MYC MYDGF MYH11 MYLIP NAIP NAMPT NEDD9 NEIL1 NFKBIA NHP2 NIN NME1 NMI NOB1 NOC2L NOTCH2 NPL NPM3 NR4A3 NRSN1 NSF NUDC OPTN OSM PA2G4 PAG1 PAM16 PARP14 PARP9 PCDHGB7 PDE4B PES1 PGK1 PHB1 PIH1D1 PIM3 PIP4K2A PLXNA1 PNP POLD4 PPA1 PPP3CA PRDM1 PRKCB PRMT5 PSMA6 PSMB5 PTGER4 PTK2 PTK2B PTPN1 PTPRC RAB13 RAB4B RABEPK RB1 RBL2 REL RNF213 RUNX2 RXRA S100A11 S1PR1 SARM1 SCD SEL1L SEMA6A SGCB SGPL1 SH2B3 SH3BP5 SHB SHMT2 SKAP1 SLC12A9 SLC19A1 SLC1A5 SLC27A5 SLC29A2 SLC2A3 SLC7A11 SLC7A5 SNED1 SNN SOCS3 SOD2 SORL1 SPATA2 SPI1 SPINK2 SPN STAT1 STX11 SYNE1 SYP TAGLN TAP1 TERT TFCP2 TGFBR2 TIMP1 TMSB4X TNFAIP3 TNFRSF13B TNFRSF13C TNFRSF1B TNFRSF6B TNFRSF8 TNFRSF9 TNFSF10 TNIP2 TNIP3 TOX2 TP63 TPI1 TPRG1 TRAF5 TRAP1 TRERF1 TRIB1 TRIM14 TSC22D3 TUBB2B TXN TYMP UCK2 UTRN VAV2 VMAC VPREB3 WARS1 WDR11 WDR18 XPO5 ZBTB18 ZC3H12D ZFP36 ZHX2 ZNRD2

Column: 41598_2020_69227_MOESM3_ESM.xlsx-cluster_1-Gene_Name
Caption: Supplementary Table 2
Genes (35): BCL6 CD274 CD44 CD74 CD86 EGR1 FCER2 HLA-A HLA-DMA HLA-DMB HLA-DPB1 HLA-DQB1 HLA-DRA HLA-E HMMR IL2RA IL2RB IRF1 IRF4 JUN KLRK1 LAMB3 LAT LCK LCP2 LILRB1 PAG1 PTPRC SPI1 STAT1 TAP1 TERT TPI1 TRIM14 VAV2

Column: 41598_2020_69227_MOESM3_ESM.xlsx-cluster_2-Gene_Name
Caption: Supplementary Table 2
Genes (51): ACLY AKT3 ASB13 ATM BLK BLNK CBLB CD79A CD79B CEBPB CSF1R CUX1 CXCL10 CXCL9 DTX3L DUSP22 EBI3 FGR FOS FOSL2 HDAC1 HUWE1 IL10 IL15RA IL2RA IL2RB IL7 ITPR1 JUN JUNB LCK LCP2 MAP3K7 MAPK11 MYC MYLIP NMI NSF OSM PARP14 PARP9 PRKCB PTK2 PTK2B PTPN1 RNF213 SH2B3 SOCS3 STAT1 TNFRSF9 WARS1

Column: 41598_2020_69227_MOESM3_ESM.xlsx-cluster_3-Gene_Name
Caption: Supplementary Table 2
Genes (82): ACLY ACVR1 AHCY ALDOC ATM BCL3 BCL6 BIRC3 BRCA1 C1QBP CCND2 CCNE1 CDC25A CDK4 CDKN1A CDKN2C CEBPB DDB2 ENO1 FAS FBL FKBP11 FKBP4 GPI H1-2 HDAC1 HK1 HK2 HTRA2 IFI16 IKBKE ISYNA1 ITK JUN LDHA LDHC LIN9 LONP1 LTB LY96 MAP3K7 MIF MPI MYC NFKBIA NHP2 NME1 NMI NOB1 NOC2L PA2G4 PES1 PGK1 PHB1 PPP3CA PRKCB PRMT5 PSMA6 PSMB5 RB1 RBL2 REL RUNX2 RXRA SHMT2 SOD2 SPI1 TAGLN TAP1 TERT TFCP2 TGFBR2 TNFAIP3 TNFRSF13C TNFRSF1B TPI1 TRAF5 TRAP1 TRERF1 TXN WDR11 WDR18

Column: 41598_2020_69227_MOESM3_ESM.xlsx-core_module-Gene_Name
Caption: Supplementary Table 2
Genes (25): ACVR1 ALDOC BIRC3 CCND2 CCNE1 CDK4 CDKN1A ENO1 FBL HDAC1 LTB MYC NHP2 NOC2L PA2G4 PES1 PGK1 PSMA6 PSMB5 RB1 RBL2 TGFBR2 TNFRSF13C TNFRSF1B TPI1
